Paper: PMC9245422
Gene lists read by software from the paper's tables and supplementary files (Rummagene). Names were converted to human gene symbols, whatever the organism studied; row order is not kept.

Column: Table_1.xlsx-dNK2_DB-Unnamed_0
Caption: Click here for additional data file
Genes (23): IFITM3, IGFBP2, MT-CO1, MYL6, RPL10, RPL10A, RPL13, RPL13A, RPL14, RPL18, RPL18A, RPL23A, RPL27A, RPL28, RPL32, RPL34, RPS14, RPS15A, RPS18, RPS20, RPS25, RPS26, RPS8

Column: Table_1.xlsx-dNK3_DB-Unnamed_0
Caption: Click here for additional data file
Genes (65): CD48, CDKN1A, CMC1, CSH1, DYNLL1, EIF4A1, EZR, GMFG, H2AZ1, HEXIM1, HLA-DPB1, HSP90AA1, HSP90AB1, HSPA1B, HSPA8, IGFBP2, ISG20, LMNA, MAP2K3, MT-ATP6, MT-CO1, MT-CO2, MT-CO3, MT-CYB, MT-ND2, MT-ND4, MT-ND4L, NKG7, NOP53, PTPRCAP, RPL10, RPL10A, RPL11, RPL13, RPL13A, RPL14, RPL15, RPL17, RPL18A, RPL23, RPL23A, RPL27A, RPL28, RPL31, RPL32, RPL36, RPL6, RPL7, RPS10, RPS13, RPS14, RPS18, RPS20, RPS23, RPS25, RPS26, RPS4X, RPS7, RPS8, SERPINE2, SLC38A2, SPRY2, SRSF2, TUBB4B, UBC

Column: Table_1.xlsx-dNK3_DP-Unnamed_0
Caption: Click here for additional data file
Genes (60): ACTG1, B2M, CCL5, CCNH, CCNL1, CLK1, COL1A1, COL1A2, COL3A1, CXCL8, CXCR4, DCN, DLK1, DUSP1, DUSP2, DYNLL1, EEF1A1, EEF2, EIF4A2, EIF4A3, EVL, FOS, FOSB, FTL, GAPDH, H2AZ1, HLA-E, IFRD1, IGFBP2, IL32, IL7R, JUNB, KLF2, MAFF, MT-CO1, NOP53, NR4A2, OAZ1, PIK3R1, PNRC1, RGS1, RPL10A, RPL13A, RPL14, RPL17, RPS14, RPS26, RPS8, S100A11, SERF2, TIMP1, TMSB10, TMSB4X, TSC22D3, TUBA4A, UBXN1, YBX1, YPEL5, ZFP36, ZNF331
